Gene lists read by software from the paper's tables and supplementary files (Rummagene). Names were converted to human gene symbols, whatever the organism studied; row order is not kept.

Genes (88): ACADS ACTG2 ACTN1 ADAM10 ALB ANXA6 APAF1 ARRDC3 ASS1 ATP2B4 BCL2L15 C3 C5 CD2 CD24 CNN1 CPSF6 CSDE1 CSRP1 DENND2D DES DSTN EEF2 EHF EIF2AK2 ELOVL1 ERBIN FLNA FN1 FUNDC1 GBP2 GHSR GOLGB1 GPX2 HKDC1 IDH2 IFI44L IFIT2 IFITM3 IL6ST JAK1 KARS1 KPNA4 LCOR MAX MED13 MT-ND6 MTMR4 MYH11 MYL9 MYLK NOS2 OLFM4 OTUD4 PARP14 PPP1R12B PPP1R15B PRKAB2 PSMB9 PTPA PYGM RALBP1 REEP5 RIPK1 RNF10 SAFB2 SAMD9 SLC43A2 SMS SMTN SPINK1 STAT1 STK24 STOM TAGLN TNC TNS1 TPM1 TRANK1 TRPM7 TSPAN1 TUT7 WARS1 WDR1 WSB1 ZBTB22 ZDHHC20 ZNFX1
Column: table_s6_ycae061.xlsx-Genes_Ileum-Unnamed_2

Genes (100): ABCF1 ACTA2 ACTG1 ALB APOE ARHGDIB ARL5A AZIN1 BPNT2 BUB3 C4BPA CCND3 CCT5 CCT7 CCT8 CLUH CPNE1 CSE1L DGKZ DNMT1 EFTUD2 EIF3B EIF4A1 EIF4G1 EIF4H ELOVL1 EPAS1 FKBP4 FUBP1 FUS GCN1 GPCPD1 HK1 HMGA1 HNRNPD HNRNPUL1 HSD17B11 HSP90AB1 HSPD1 IL6ST ILF3 KHNYN KHSRP LARP4 LRPPRC MAP2K2 MCM6 MGAM2 MMP14 MSN MT-CO3 MTA2 NOLC1 NOP56 NUTF2 ODC1 OS9 PARK7 PCBP1 PCNA PDIA6 PPP4R2 PRMT1 PRPF8 PRRC2A PSMC1 PSMD11 RBM14 RNF4 RPS9 RRM1 SEPTIN9 SERPING1 SF3B2 SF3B3 SLC26A3 SNRNP200 SNRPB SNX4 SSRP1 STOM TCP1 TENT5A TF TGFBR2 TIA1 TKT TNFRSF21 TRIM28 TRPC4AP TUBA1B TUBB TXNDC5 U2AF2 UQCRFS1 VCAM1 WSB1 XPO1 XPO5 ZC3H7B
Column: table_s7_revised_ycae061.xlsx-Genes_Colon-Unnamed_2

Genes (29): ABCE1 CACYBP CCT4 CCT6A CCT8 DDX1 DDX21 DDX5 EPRS1 FKBP4 HNRNPM HSP90AA1 HSP90AB1 HSPD1 ILF3 KPNB1 LRPPRC MCM6 NOLC1 NOP56 NOP58 NUCLEOLIN PTBP1 RRM1 SF3B3 SRSF7 SYNCRIP TCP1 WSB1
Column: table_s8_ycae061.xlsx-Genes_Subdoligranulum-name

Genes (60): ABCE1 ABCF1 C4BPA CCT6A CHORDC1 DDX1 DDX18 DDX21 DDX5 DHX15 DHX9 EDEM1 EIF3A EPRS1 HIF1A HNRNPH1 HNRNPU HSP90AA1 HSP90B1 HSPA5 HSPD1 HYOU1 IARS1 IPO7 KPNB1 LAP3 LARP4 LMAN1 LRPPRC METAP2 MTREX NOLC1 NOP56 NOP58 NUCLEOLIN PAN2 PNN PPIG PRP4K PRPF8 PRRC2C PTBP1 RBM25 RRM1 SEC63 SETD5 SF3B3 SMC1A SRSF7 SUPT16H SYNCRIP TCP1 TFRC TMED5 TPR UBAP2L USO1 XPO1 ZC3H7B ZRANB2
Column: table_s8_ycae061.xlsx-Genes_Faecalibacterium-name

Genes (20): ABCE1 CCT6A DDX1 DDX21 DDX5 EPRS1 HSP90AA1 HSPD1 KPNB1 LRPPRC NOLC1 NOP56 NOP58 NUCLEOLIN PTBP1 RRM1 SF3B3 SRSF7 SYNCRIP TCP1
Column: table_s8_ycae061.xlsx-CommonGenes_Subdo_Faecali-name

Paper: PMC11128262
